Paper: PMC8542985
Source: Rummagene, which extracts columns of genes from supplementary tables. Genes are given as human symbols even where the study used another organism, and not in the table's order.

Column: DataSheet_1.xlsx-Figure_F-K_and_SI_Figure_S5A-G-Taxonomy
Caption: Jiangsu Xietong Pharmaceutical Bio-Engineering Co., Ltd. The normal and HFD formulas are shown in **Supporting Information Tables S1**  Click here for additional data file
Genes (13): DIO3, SEMA4D, C2, C4A, C5, C3, C6, TWF1, ACKR2, DIO2, C7, MAB21L3, UBA7
